Gene lists read by software from the paper's tables and supplementary files (Rummagene). Names were converted to human gene symbols, whatever the organism studied; row order is not kept.

Genes (8): F7 F5 F2 F3 CD1A CD4 SLC25A5 ATP5PF
Column: DataSheet6.XLSX-Brief_description-Strains
Caption: with that of the corresponding strains grown in YNB medium. A total of 708, **6**  Click here for additional data file

Paper: PMC4539521
